Paper: PMC10525107
Source: Rummagene, which extracts columns of genes from supplementary tables. Genes are given as human symbols even where the study used another organism, and not in the table's order.

Column: antioxidants-12-01751.nxml--Unnamed_0
Caption: expressed transcripts between groups HT15 and HT0 were validated by qPCR. As shown in **Table 4**  qPCR validation of microarray data for selected differentially expressed transcripts between HT15 and HT0 groups 1ANGPTL4ACSBG2HOOK1NR0B1TACC3GLCC1CCNB1TOP2ACDK1SMC2
Genes (10): ACSBG2, ANGPTL4, CCNB1, CDK1, FARP1, HOOK1, NR0B1, SMC2, TACC3, TOP2A
